Gene lists read by software from the paper's tables and supplementary files (Rummagene). Names were converted to human gene symbols, whatever the organism studied; row order is not kept.

Genes (17): ADAMTS5, BST2, CCL1, CCL17, CCL19, CCL3, CCL5, CCL7, CCR1, CCR2, CXCL10, CXCL9, MYD88, TLR2, TLR3, TLR8, UBC
Column: Table1.xlsx-Supplementary_Table_1-TABLE_1

Genes (33): BATF2, CD4, CDK1, CTLA4, CUEDC2, FBXO7, FOXP3, FYN, GATA2, HDAC9, IFNA10, IFNA8, IFNG, IL10, IL15, IL4, IL4R, IL7, IRF4, IRF5, IRF8, JAK1, JAK3, MALT1, MAVS, PDCD1LG2, PNP, RC3H1, SPRED1, TBX21, TICAM2, TNFSF14, TOP1
Column: Table1.xlsx-Supplementary_Table_1-Unnamed_1

Genes (74): ADAM17, AGER, AGT, AKT1, APOA1, AREG, ATM, BAD, BCL2L1, BCL2L11, BECN1, BMAL1, BMP2, CBL, CCL5, CD40, CD86, CDC42, CDK1, CDK2, CDK6, CDKN1A, CDKN2A, CELSR3, CFL1, CHEK2, CREB1, CTNNB1, E2F1, EDN1, EGFR, EIF4EBP1, ELAVL1, EPO, EREG, EZH2, FOS, FOXO3, GRB2, HDAC1, HIF1A, HRAS, IGF1, IL33, INS, ITGB3, JAK2, JUN, KCNJ11, KIT, MAP2K1, MT-CYB, MTOR, NCOA3, NFKB1, NRP1, PIK3CA, POU5F1, PPARG, PTK2B, PTPN11, RB1, RBP4, RELA, S100A9, SHC1, SLIT2, TGFBR1, TNF, TNFSF11, TP53, VAV1, VEGFA, XIAP
Column: Table1.xlsx-Supplementary_Table_1-Unnamed_2

Genes (12): AKT1, ATG5, CAMP, IRS1, MAPK1, MTOR, NOTCH1, PALM, PC, PLG, PTEN, REST
Column: Table1.xlsx-Supplementary_Table_1-Unnamed_3

Genes (11): ANGPTL4, FGB, IL6ST, ILK, KDR, MAP2K2, PDPK1, PRKCE, S1PR1, SLPI, TNFRSF11B
Column: Table1.xlsx-Supplementary_Table_1-Unnamed_4

Genes (10): CD151, CXCL3, CXCL6, CXCL8, MMP12, OTX1, TIFAB, TIMP1, TIMP2, TNFRSF12A
Column: Table1.xlsx-Supplementary_Table_1-Unnamed_5

Genes (31): AGT, BCL2L1, BCL2L11, BMP2, CDC42, CDKN2A, CFL1, CTNNB1, EDN1, EPO, FGFR4, FOXO3, FYN, GATA1, HIF1A, HRAS, IGF1, IRS1, KIT, NRP1, POU5F1, PTK2, PTK2B, PTPN1, PTPN11, S100A9, SHC1, SOX2, TGFBR1, TNFSF11, VEGFA
Column: Table1.xlsx-Supplementary_Table_1-Unnamed_6

Genes (64): AGER, AIM2, AKT1, ATG5, AXL, BAD, BCL2L1, BCL2L11, BID, BMAL1, BST2, CASP8, CBFB, CCL1, CCL11, CCL19, CCL2, CCL3, CCL5, CCL7, CCR1, CCR2, CCR3, CD24, CD40, CD44, CD86, CDKN1A, CDKN2A, CTLA4, CTNNB1, CX3CL1, DNMT1, DNMT3B, FOS, FOXO3, HDAC2, HIF1A, IGF1, IGF2, IL2RA, INS, IRS1, JUN, LRP1, MTOR, NCOA3, NR1D1, PAPOLA, PARN, PCBP4, PER2, PLAU, RELA, SERPINE1, SET, SOCS1, SOD1, SOD2, SON, TIMP3, TWIST1, TXNIP, VAV1
Column: Table1.xlsx-Supplementary_Table_1-Unnamed_7

Genes (59): ADGRA2, AGT, AKT1, APC, APOA1, BCAR1, BMP7, CCL21, CCL5, CCR7, CD40, CD80, CD86, CDK6, CDKN1A, CLDN1, CTNNB1, DRD1, DRD3, DRD4, EDN1, EDN3, FGF1, FLG, FOXO3, FRS2, FUT8, GRB2, GSN, HIF1A, ITGB3, MET, MTOR, MYO5B, NOTCH1, NRP1, PALM, PLA2G7, PLG, PTK2B, PTPN11, RAB11A, RIPK1, SAG, SLIT2, SMAD3, SOD1, SOD2, TACSTD2, TCF21, TGFB1, TGFBR1, TIMP2, TJP2, TNF, VAV1, VDR, VEGFA, VEGFC
Column: Table1.xlsx-Supplementary_Table_1-Unnamed_8

Genes (12): BAD, BMP2, CD274, CD40, CD86, FOXO3, HIF1A, JAK2, MTOR, RBP4, RIPK1, SERPINE1
Column: Table1.xlsx-Supplementary_Table_1-Unnamed_9

Genes (15): AGT, ATF2, BAK1, BBC3, BCL2A1, BCL2L1, BCL2L11, BID, BMF, CHEK2, FBXW7, MT-CO1, MT-CYB, RIPK1, TP73
Column: Table1.xlsx-Supplementary_Table_1-Unnamed_10

Genes (21): ASB4, C5, CEACAM1, CRIPTO, DBX1, FN1, HAS2, HNF4A, ISL2, ITGA8, LDB1, LHX3, MBP, NODAL, PXN, SCG2, SDCBP, SMAD4, TGFB1I1, TGFBR2, ZYX
Column: Table1.xlsx-Supplementary_Table_1-Unnamed_12

Genes (13): AKT1, BECN1, BMP2, CDK1, CREB1, FYN, HIF1A, IGF1, INS, IRS1, NFKB1, PPARG, PTK2B
Column: Table1.xlsx-Supplementary_Table_1-Unnamed_13

Genes (9): ANGPTL4, CCND3, FGB, ILK, MAP2K2, PDPK1, PRKCE, S1PR1, SLPI
Column: Table1.xlsx-Supplementary_Table_1-Unnamed_14

Genes (110): AGER, AGT, AKT1, APCS, ATG5, BECN1, BMAL1, BMP2, BMP7, BMPR1A, CANX, CASP7, CAST, CAT, CCL21, CCR6, CCR7, CD1C, CD1D, CDC42, CDK1, CDK4, CDK6, CDKN1A, CDKN2A, CFL1, CFLAR, CREB1, CSF2, CTNNB1, CX3CR1, CYBB, CYP27B1, DHCR24, DNMT1, DNMT3A, DNMT3B, DRD1, DRD3, DRD4, E2F1, EDN1, EIF4EBP1, ELAVL1, EPO, EZH2, F3, FAS, FGF1, FLT1, FRS2, FSCN1, FUT7, FYN, GLUL, GRB2, GSN, HDAC2, HIF1A, HRAS, IGF1, IGF2, IL23A, INS, INSR, IRS1, ITGB3, KIT, KL, MDM2, MTOR, MYD88, MYLK, NF2, NOTCH1, NPS, PARN, PDIA3, PIK3CA, PPARG, PTEN, PTK2B, PTPN1, RAG1, RAG2, RB1, RELA, RELB, RIPK1, RPS6KB1, S100A9, SERPINE1, SLIT2, SMAD2, SMAD3, SOD2, TACSTD2, TCF7, TGFB1, TGFBR1, TLR2, TLR3, TNFRSF1A, TNFSF11, TNFSF4, TRAF6, TSC1, UBC, VDR, VEGFA
Column: Table1.xlsx-Supplementary_Table_1-Unnamed_15

Genes (7): BAD, BCL2L11, BID, CASP8, E2F1, INS, TP53
Column: Table1.xlsx-Supplementary_Table_1-Unnamed_16

Genes (33): ACTN3, AKT1, ARG1, BECN1, BMP4, CCL5, CCR3, CFL1, CTF1, CTSD, DLX5, EDN1, EDN2, FOXO3, HAMP, HDAC1, HPCA, IL18, IL1A, IL1B, IL1RN, IL6, IL6R, JUN, MAPK1, MCOLN3, MKKS, NOG, PDIA3, PTK2B, RELA, RPS6KB1, STAT3
Column: Table1.xlsx-Supplementary_Table_1-Unnamed_17

Genes (9): AGT, AKT1, CCL5, EIF4EBP1, EPO, IGF1, MTOR, PTK2B, TNF
Column: Table1.xlsx-Supplementary_Table_1-Unnamed_18

Genes (7): ARG1, BMP4, CREBBP, FAS, FOXO3, NOG, PPARG
Column: Table1.xlsx-Supplementary_Table_1-Unnamed_19

Genes (9): ATG5, BMAL1, CYBB, GLUL, HRAS, MAX, MTOR, NEDD4L, SOD1
Column: Table1.xlsx-Supplementary_Table_1-Unnamed_20

Genes (14): ADGRG1, ANG, BAIAP3, DLG4, FGF2, MDM2, MERTK, MMP14, PRKCA, SLC17A7, TGFA, THBS1, TYRO3, VEGFA
Column: Table1.xlsx-Supplementary_Table_1-Unnamed_21

Genes (6): FGB, IL6ST, ILK, PDPK1, PRKCE, S1PR1
Column: Table1.xlsx-Supplementary_Table_1-Unnamed_22

Genes (29): ABCA1, ACAT1, ADGRG1, APOA1, APOA4, APOC3, AQP11, C2, CASP8, CD36, LIPC, MERTK, MFGE8, NCOA2, NES, NME1, NR1H3, NRP1, PSD, PTK2B, RAC1, RALBP1, SREBF1, SREBF2, THBS1, TIAM1, TLR7, TYRO3, VTN
Column: Table1.xlsx-Supplementary_Table_1-Unnamed_23

Genes (18): AR, ARID1A, BRCA1, BRCA2, CD109, CDK9, CYP19A1, ESR1, ESR2, FGF9, FZR1, JUNB, KLF9, NCOA3, OVGP1, OXT, PGR, SRD5A1
Column: Table1.xlsx-Supplementary_Table_1-Unnamed_24

Genes (54): BTRC, DRD1, DRD3, DRD4, EDN1, FCER1G, FGB, FGF18, HAVCR2, HOXA11, IFNG, IL10, IL13, IL2, IL21, IL23A, IL4, IL4R, INPPL1, IRF5, ITGB3, JAK3, LHX8, LRP4, LRRC32, MAVS, MEOX2, NFATC1, NPPB, PDPK1, PRKCE, PTAFR, RARG, RIGI, ROR2, RUNX2, S1PR1, SHOX2, SLPI, TBX15, THPO, TICAM2, TNFRSF11A, TNFRSF11B, TNFSF11, WNT10A, WNT10B, WNT11, WNT4, WNT6, WNT7B, WNT9B, YY1, ZBTB7B
Column: Table1.xlsx-Supplementary_Table_1-Unnamed_25

Genes (5): ELAVL1, MYD88, PPARG, SREBF2, TRAF6
Column: Table1.xlsx-Supplementary_Table_1-Unnamed_27

Genes (5): IRAK1, ITCH, PIAS4, TAB2, ZC3H12A
Column: Table1.xlsx-Supplementary_Table_1-Unnamed_28

Genes (5): ELOVL1, ELOVL3, ELOVL5, SCD, SCD5
Column: Table1.xlsx-Supplementary_Table_1-Unnamed_30

Genes (35): AKT1, AXL, CAD, CAT, CDK4, CFLAR, CLDN1, DDAH1, DDAH2, DNMT3A, DNMT3B, DRD4, FLT3, GLUL, GSN, HDAC2, IDO1, MAPK1, MTOR, NOTCH1, NT5C, NT5E, NT5M, PROC, PTEN, RAN, REST, SDS, SMAD3, SOD1, TGFB1, TJP2, TNFRSF11A, TNFSF11, VDR
Column: Table1.xlsx-Supplementary_Table_1-Unnamed_31

Genes (20): ALOX12, ALOX12B, ALOXE3, ATF4, ATP6V0A4, CEBPB, CFTR, DDIT4, ERFE, HBB, KCNQ1, KLF4, NKX2-2, PLA2G5, PTGDR, SLC26A1, SLC4A1, SLC4A9, SPI1, STAT1
Column: Table1.xlsx-Supplementary_Table_1-Unnamed_32

Paper: PMC12719525
